Source: Rummagene, which extracts columns of genes from supplementary tables. Genes are given as human symbols even where the study used another organism, and not in the table's order.

Genes (10): AP3D1, ATM, BTK, EPG5, EXTL3, KMT2A, MAGT1, NFKB1, SBDS, SMARCAL1
Column: coaci-24-472.nxml-Table_2-Gene_described_in_report_s

Paper: PMC11537469
